Paper: PMC10690465
Source: Rummagene, which extracts columns of genes from supplementary tables. Genes are given as human symbols even where the study used another organism, and not in the table's order.

Column: jamanetwopen-e2345793-s002.xlsx-eTable_13-Unnamed_15; jamanetwopen-e2345793-s002.xlsx-eTable_14-Unnamed_15; jamanetwopen-e2345793-s002.xlsx-eTable_15-Unnamed_15
Caption: eTable 13. Proportion of Patients in Trajectories From ADHD to Schizophrenia in all PatientseTable 14. Proportion of Patients in Trajectories From ADHD to Schizophrenia, Aged 5 to 9 YearseTable 15. Proportion of Patients in Trajectories From ADHD to Schizophrenia, Aged 10 to 14 YearseTable 16. Proportion of Patients in Trajectories From ADHD to Schizophrenia, Aged 15 to 19 Years  Click here for additional data file
Genes (6): AKR1C4, CD4, ID4, PSEN2, TBX20, TBXT
